Gene lists read by software from the paper's tables and supplementary files (Rummagene). Names were converted to human gene symbols, whatever the organism studied; row order is not kept.

Genes (6): FTO GAPDH HSPA8 IGF2BP3 MRPS23 WTAP
Column: CAS-9999-0-s002.docx-2-Gene

Paper: PMC13471123
